Paper: PMC11375010
Gene lists read by software from the paper's tables and supplementary files (Rummagene). Names were converted to human gene symbols, whatever the organism studied; row order is not kept.

Column: 41467_2024_Article_51743.nxml-Table_1-Nearest_gene
Genes (14): SULT2B1, PALD1, RASIP1, MAMSTR, NTN5, ST6GAL1, FUT1, PLEKHA4, NRTN, FUT3, FUT2, FUT6, FGF21, BCAT2

Column: 41467_2024_51743_MOESM5_ESM.xlsx-Data_2-Gene
Genes (19): ST6GAL1, DBP, SULT2B1, BCAT2, FUT1, SACK1E, IZUMO1, NTN5, FUT2, FGF21, RASIP1, MAMSTR, PLEKHA4, FUT3, HSD17B14, NRTN, FUT6, CA11, PALD1

Column: 41467_2024_51743_MOESM6_ESM.xlsx-Data_3-Nearest_Gene
Genes (13): NTN5, BCAT2, FUT2, ST6GAL1, FGF21, PLEKHA4, PALD1, FUT1, FUT3, RASIP1, SULT2B1, FUT6, MAMSTR
